Paper: PMC11617723 (part 2 of 2)
Source: Rummagene, which extracts columns of genes from supplementary tables. Genes are given as human symbols even where the study used another organism, and not in the table's order.

Column: mmc2.xlsx-1_MG132-Genes
Genes (434): AAMP, AASDHPPT, ACTB, ADRM1, AHSA1, AIRIM, ALB, ALDOA, ALYREF, ANP32A, ANP32B, ANP32E, ANXA2, APOD, ARG1, ASNS, ATAD1, ATP1B3, ATP5F1A, ATP5F1B, ATP5F1C, ATP5PB, ATP5PO, ATP6V0D1, ATP6V1C1, ATP6V1H, ATXN10, AURKB, AZGP1, BAG2, BCAP31, BLVRA, BSG, BUB3, BZW1, BZW2, C1QBP, C8orf33, CALML5, CASP14, CAT, CCDC59, CCT2, CCT3, CCT4, CCT5, CCT6A, CCT7, CCT8, CDK1, CDK2, CDSN, CHCHD3, CHLSN, COPE, COPS3, COPS6, CPA4, CSNK2B, CSTA, CTBP1, CTSD, CYC1, DAP3, DARS1, DCAF13, DCD, DDOST, DDX39A, DDX47, DDX5, DHCR7, DNAJA2, DNAJB1, DNAJB6, DNAJC9, DPM1, DRAP1, DRG1, DSC1, DSC3, DSG1, DSP, ECHDC1, ECI2, ECM1, EEF1A1, EEF1A2, EEF1B2, EEF1D, EEF1G, EEF2, EIF2B3, EIF2S1, EIF2S2, EIF2S3, EIF3E, EIF3G, EIF3I, EIF3M, EIF4A1, EIF4A3, EIF5, EIF6, ELAVL1, EMD, ENO1, ERLIN1, ETF1, EXOSC2, FABP5, FAF2, FARSA, FBL, FEN1, FLG, FLG2, GAPDH, GAR1, GCLM, GET4, GGCT, GLUL, GNA13, GNAS, GNB1, GPC6, GPS1, GRB2, GSDMA, H1-10, H1-2, H1-4, H4C16, HACD3, HAS1, HLA-A, HM13, HNRNPA0, HNRNPA1, HNRNPA2B1, HNRNPA3, HNRNPAB, HNRNPC, HNRNPD, HNRNPF, HNRNPH1, HNRNPK, HRNR, HSD17B10, HSPA1L, HSPA5, HSPA8, HSPB1, HSPD1, IDH3A, IDH3B, IDH3G, ILF2, ILF3, IMPDH2, ISG20L2, JUP, KCTD12, KPLCE, KPNA2, KPRP, KRT1, KRT10, KRT14, KRT15, KRT16, KRT17, KRT18, KRT2, KRT23, KRT27, KRT32, KRT5, KRT6A, KRT6B, KRT71, KRT77, KRT78, KRT80, KRT9, LDHA, LDHAL6B, LDHB, LGALS7B, LIN28B, LMAN2, LORICRIN, LRRC59, LYAR, MAD2L1, MAGT1, MCL1, MFF, MORF4L2, MRI1, MRPL1, MRPL15, MRPL19, MRPL24, MRPL28, MRPL37, MRPL38, MRPL39, MRPL4, MRPL44, MRPL45, MRPS18B, MRPS2, MRPS22, MRPS23, MRPS27, MRPS31, MRPS34, MRPS35, MRPS7, MRPS9, MRTO4, MSI2, MUCL1, NAA10, NACA, NAP1L1, NAP1L4, NDUFS2, NIFK, NIPSNAP2, NLE1, NONO, NPM1, NSDHL, NUCLEOLIN, PABPC1, PABPC4, PCBP1, PCBP2, PCID2, PCMT1, PCNA, PDCD10, PDHA1, PDHB, PGAM5, PGRMC1, PHAX, PHB1, PHB2, PHGDH, PIP, PKM, PKP1, POLR2C, POLR2E, PPP1CA, PPP1CC, PPP2CA, PPP2R2A, PPT1, PRDX1, PRDX6, PRIM1, PRKAG1, PRPF19, PRPS2, PRSS3, PSMA1, PSMA2, PSMA3, PSMA4, PSMA5, PSMA6, PSMA7, PSMB1, PSMB2, PSMB3, PSMB4, PSMB5, PSMB6, PSMB7, PSMC1, PSMC2, PSMC3, PSMC4, PSMC5, PSMC6, PSMD10, PSMD11, PSMD12, PSMD13, PSMD14, PSMD6, PSMD8, PSME1, PSME3, PSMG1, PTBP1, PTGES3, PUF60, PURB, RAB10, RAB11B, RAB15, RAB1A, RAB21, RAB5C, RAB7A, RAB8A, RABL3, RACK1, RAE1, RALY, RAN, RBBP7, RBM4, RBMX, RCC1, RCC2, RFC2, RFC3, RFC4, RNF115, RNF126, RNF220, RNF24, RNF5, RPA2, RPF2, RPL10, RPL10A, RPL12, RPL14, RPL5, RPL7, RPLP0, RPP30, RPS3, RPS3A, RPS4X, RPS5, RPS7, RPS8, RTCB, RTRAF, RUVBL1, RUVBL2, S100A7, S100A8, S100A9, SAE1, SBDS, SCAMP3, SDCBP, SEC23IP, SEC61A1, SERPINB12, SERPINB3, SERPINB4, SET, SFXN1, SHROOM3, SIGMAR1, SLC16A1, SLC1A5, SLC25A11, SLC25A3, SLC25A5, SLC25A6, SLC2A1, SLC7A5, SNRPA1, SNRPB2, SORD, SQSTM1, SRM, SRPRB, SRSF1, SRSF2, SRSF4, SSB, SSR1, SSRP1, SYNCRIP, TARDBP, TCP1, TFAM, TGM1, TGM3, TIMM50, TK1, TMED9, TMEM43, TMPO, TMX1, TOMM40, TRIP13, TRMT10C, TUBA1B, TUBA1C, TUBAL3, TUBB, TUBB2B, TUBB4B, TUFM, TXN, TYMS, U2AF1, UBE2R2, UBE2S, UBLCP1, UCK2, UMPS, VAPB, VDAC1, VDAC2, VDAC3, VIM, WDR82, XPNPEP3, YARS1, YBX1, YBX3, YIPF4, YWHAE, YWHAG, YWHAQ, YWHAZ, ZFAND5, ZFAND6, ZMPSTE24

Column: mmc2.xlsx-2_DMSO-Genes
Genes (85): ACTB, ALB, ANP32A, ANP32B, ANXA2, ATP5F1A, ATP5F1B, AZGP1, CALML5, DCD, DDX39A, DSG1, DSP, EEF1A1, EEF1A2, EIF4A1, EIF4A3, ENO1, FABP5, FLG2, GAPDH, GET4, HNRNPA2B1, HNRNPA3, HNRNPC, HSPA1L, HSPA8, HSPB1, HSPD1, ILF2, KRT1, KRT10, KRT14, KRT16, KRT17, KRT2, KRT5, KRT6A, KRT6B, KRT71, KRT78, KRT9, LDHA, LDHAL6B, LDHB, LRRC59, MRPL19, MRPL38, MRPL39, MRPL44, NAP1L1, NPM1, PCBP1, PCBP2, PCMT1, PCNA, PHB1, PHB2, PIP, PKM, PRDX6, PRSS3, PSMA4, PSMA5, PSMD11, PTBP1, RACK1, RAN, RPL10A, RPLP0, RPS3, RPS4X, S100A9, SET, SHROOM3, SLC16A1, SLC25A5, SSB, TUBA1B, TUBA1C, TUBB, TUFM, VDAC1, VDAC2, VIM
